Paper: PMC12143392
Gene lists read by software from the paper's tables and supplementary files (Rummagene). Names were converted to human gene symbols, whatever the organism studied; row order is not kept.

Column: sciadv.ads2675_sm.pdf-1-CCL3
Genes (11): CCL11, CCL19, CCL20, CCL21, CCL22, CCL23, CCL5, CXCL11, CXCL5, CXCL8, CXCL9
